Paper: PMC10894237 (part 13 of 23)
Gene lists read by software from the paper's tables and supplementary files (Rummagene). Names were converted to human gene symbols, whatever the organism studied; row order is not kept.

Column: 41467_2024_45902_MOESM10_ESM.xlsx-Tab3_GSEA_GMT_Gene_Set-Unnamed_168
Genes (142): CRLS1, DAZL, SGCB, HNRNPDL, CAPN3, TOP2A, SCD, EIF3G, CSRNP3, MOS, HCCS, SLC19A2, TMEM129, HOXC6, JUP, FRZB, DHX58, LRRC31, GPR87, TTC7A, ACTN4, DNAJB14, PPARD, SIAH2, RHOBTB3, FCRL4, NUMB, BZW1, NADSYN1, RNF216, RPS8, CD180, MAP3K5, SHISA2, CCDC138, NUDT15, PRCD, GADD45G, VAMP8, NFE2L2, CSNK1G1, RXRA, ECHDC2, KHDRBS3, MRPS18B, BIN1, PAK2, SEC62, ZMIZ1, B4GALT3, POLRMT, PHLDA1, SNAP23, GFAP, USO1, AAGAB, EPHB2, NKX2-1, LRP5, LDB2, AKR1C3, ELOB, SENP6, ARHGEF12, FUT4, CHRNA5, CPE, PRND, TUBGCP2, SLC1A4, PPP4C, UNK, GAPDHS, NPY2R, HMGA1, NOP58, ZNF160, PKP2, DGCR6L, PLCB4, TLE3, RHOA, MBOAT1, PIP4K2A, CCT3, PCSK4, PTBP2, C1QTNF4, TNNT2, SERPINB3, LRRC57, C6orf141, RPL18, NREP, PRSS1, MTHFD2, PPP1R15A, SLC25A32, ACBD4, STUB1, POLR3C, HES1, LSM12, RNF141, IDH1, LRP2, NIN, TGM2, JDP2, MYO6, POPDC3, TBCD, IAPP, SPOP, ITPKC, ZCWPW1, HSPA1A, CALR, BACH1, H1-5, IL13RA1, ASTN2, TCEA1, ITGAD, SPON1, LILRA3, ALDH7A1, FAR2, FOXJ1, MDC1, ANKRD13A, PSMG1, TDP2, BTN3A2, SFXN2, ABLIM1, VRK1, TGFB2, SLC61A1, ALYREF, WDR72, KIF2C

Column: 41467_2024_45902_MOESM10_ESM.xlsx-Tab3_GSEA_GMT_Gene_Set-Unnamed_169
Genes (143): KLHL1, TCF3, FOXJ1, NCAPD3, ARHGAP25, SGTB, EPS8L2, RUVBL1, HNRNPK, GCHFR, PDGFA, ILDR2, DIAPH3, TMEM26, TXNIP, PBK, PDLIM7, CCT4, PPP2R5B, NCOA7, TGFA, APBA3, TMEM45A, SHC1, HIBCH, FKBP5, MAP2K5, ABCA4, HSPA9, CEBPG, TMEM37, PLOD2, MICAL1, MEGF9, TM4SF20, ABCG1, EP300, PNMA2, HAT1, ATP6V0D1, TRAPPC6A, RPL36A, NOSTRIN, CAPZB, CHMP2B, SHTN1, PSIP1, NLGN1, ZDHHC11, PTEN, PPP1R15A, CEP85, PLEC, VDR, RESF1, TCF12, THRAP3, EWSR1, TIGD2, FEZF1, ELAPOR2, B4GALT2, RPS9, CORO1A, GALNT2, KLHDC4, EPRS1, ABHD4, JUND, CCDC71, LY6E, NLRP4, PRPH, LRRC20, SMAD1, FBXO32, CFAP298, KIF1B, TMEM198, ITPKC, SLC17A7, DHTKD1, SRGAP1, PITRM1, DCAF4L2, NOL3, CDK12, COL6A2, ADGRL4, KIR3DL3, NT5E, CSE1L, NOL6, NHLRC3, CIDEA, ZNF239, SENP7, HSPB3, SOAT2, JMJD1C, GPRC5B, ADAM29, SEPHS1, PRRX2, SLC35F5, ASRGL1, COL9A2, AGO4, INPP4B, MAP3K5, TLNRD1, FOSB, MRAS, EIF3I, PRPF40A, GNAO1, ASS1, NUCLEOLIN, TGFB3, HACD3, SRPK1, SMPX, LYSMD4, COX7B, PLAC8, H2BC5, SEMA6A, ITGAM, COL21A1, LETMD1, EHBP1L1, OLIG1, SHISA2, TCP11L1, SLC26A7, NDRG1, SGCG, NFKBIB, RPL23A, OGT, PSMD6, MT1X, LDHA

Column: 41467_2024_45902_MOESM10_ESM.xlsx-Tab3_GSEA_GMT_Gene_Set-Unnamed_170
Genes (141): NUDT5, BTG4, DDX39A, TTYH3, FGFR4, OAS1, DHX33, CDKL5, TIPE1, INHBE, TM6SF2, FBL, KNTC1, OTULINL, ATP1B1, KRT23, ANK2, ENO2, THOC3, PTHLH, C3, PER1, MCM3, NDUFA1, AKAP12, HCAR3, F2RL1, KPNA2, PTTG1IP, CYB561, DOCK2, IDI1, PDGFRA, YAP1, ADAMTS1, NMBR, RAB1B, NT5E, RPSA, VAX1, EMP2, CCT5, SLC2A1, TNNI1, SRP9, SHISA8, SDC2, NTRK2, TRIM47, TM9SF4, WDR37, ABCA7, PALMD, POMT2, TWIST1, TRPS1, RCN2, KCTD3, IDH1, TMEM43, MFGE8, ITGB7, LYST, DTX3, LYPD3, NPW, CCDC34, PHF5A, NR3C2, FAT3, ERAP2, GPAA1, MATN2, PAPPA, TFAP2C, ISCU, FEZF2, SYNC, FBP1, UBL3, CHRNA6, SEMA6D, SLC25A27, KLF7, PDLIM3, VIRMA, PRR16, RALGAPB, RAD23B, MRPL15, TNS3, UNG, ZNF277, MAST2, RAB30, NEIL1, DCC, MYC, RPL3, TLN2, DIMT1, LEPROT, ARHGAP23, NOX4, ITGB3, PRDM2, EIF4A3, TMEM38A, DCAF8L1, OSTF1, UQCRB, CLTA, PHF19, MUSK, SERTAD4, STC2, UBE2L3, TP53I11, NEK10, CARNMT1, RYR1, CSK, SYN1, MTHFD1, SH3KBP1, NXN, PGRMC1, TNFRSF1A, SRPX, KLF5, SHOX2, SMARCA4, PGK2, POT1, DDB1, COL2A1, PAPOLA, DAGLA, CFLAR, PITRM1, MAFB

Column: 41467_2024_45902_MOESM10_ESM.xlsx-Tab3_GSEA_GMT_Gene_Set-Unnamed_171
Genes (141): PSMG4, INSIG1, WSCD1, EPB41L3, TMEM116, LDHB, PDLIM4, PHLDA3, TMEM131, DAPK1, SERF1A, LIPG, DIP2C, HSPB2, SERPINB5, EIF5A, FKBP5, SRP14, LVRN, PDZD8, KANK1, PKIB, GID8, STC1, NEDD9, SLC12A5, SLC19A2, NRG4, NPFFR2, SMIM14, TPST2, NPPB, DIO2, CTTN, MKNK2, KPNB1, HIP1, EAPP, ANTXR1, NF1, RBP5, RRM1, DPM1, MARCHF2, TMCO1, RBPJ, GLIPR1L2, DTWD1, TRAM2, ITPK1, STIM1, GTF2H1, TMEM65, TMPO, ALX3, TMEM272, RND3, HSP90AB1, PARM1, RIGI, PKIA, CSRP2, MDFIC, DMD, KIF20A, CCDC43, PNMT, CFLAR, CEP57, TET3, E2F2, NEK4, LRP8, SMIM20, SGCA, TP63, CLMB, KLK8, BPNT1, DNAJC19, UST, RPL4, COX7A2L, MAGEA6, PURA, CAMKK1, RITA1, PDGFRB, CCT6A, CPEB1, NFAT5, RAG2, PSMC3, RAB3GAP1, MRPS15, FAM162A, KCTD5, CFD, PRX, LGALS8, NENF, SNRPB, SERPINH1, DLX4, B4GALT1, AMFR, COLEC10, NUF2, CXCR2, TSSK6, REV3L, COL16A1, DDI1, KIF2C, SEMA3B, ZNF75D, EMP1, GPD1L, AKAP19, FFAR1, NUDT11, RMP64, PDE4DIP, PRKCZ, ATF7IP2, SLC25A44, MAGI1, IL5, SLC67A2, NUP98, CAPN6, UBE2C, NDUFA12, PYGL, NRGN, GNL3, MTCL2, EREG, TANK, TLN1, RALGAPA1

Column: 41467_2024_45902_MOESM10_ESM.xlsx-Tab3_GSEA_GMT_Gene_Set-Unnamed_172
Genes (138): UQCRQ, EIF5B, TGFBR1, STC2, LMO4, MMP1, RB1, CD70, SLC28A1, ZBTB7B, FGF3, ZNHIT2, ATP2B1, EPCIP, SYT2, PUS1, RNASEH2A, BORA, ALDH1A2, TMEM126B, ETV1, REPS2, ZW10, NFYB, IRAK3, RTN1, CTHRC1, SHB, SH3BP5, GHR, ATG5, AP3S1, FOXB1, PRSS12, CPEB4, HDAC9, CLP1, MOCS2, PLCB4, GATA2, ALDH6A1, GIT2, RPL6, FEM1B, TPBG, SLC17A2, PDZRN3, GBA1, LRRC9, CALCR, CDKN1C, ATG16L1, DSEL, RIN2, MAGT1, MAP2, KCTD9, TNNI1, NDUFV3, ALOXE3, NTRK2, RUVBL1, PHKG1, DKK1, HERPUD1, CISD1, ERO1A, SMC4, NADSYN1, BIRC3, RBL1, CDCA3, TFRC, RPA1, KLF12, IVL, SRP19, EGF, PCSK1N, PDGFRL, NFATC2, PIGQ, GNE, GRK5, BCOR, GPM6B, ZNF600, GTF2A1, UTP14A, H4C8, C3orf38, DDX4, CBLL1, ERRFI1, ST8SIA1, KCNA4, IQCB1, RASSF1, TNPO1, CDYL, RARA, E2F5, TLX1, SYNPO, IRAK1, CLPX, MALSU1, TRPC6, TIMCC, H4C3, JAML, DNAJC6, UCP2, DPM2, VSNL1, CRTAC1, CACNB1, SPRED1, RAB11FIP1, KRT80, BCAR3, TRMT13, CNTNAP2, ATL1, SH2D3C, SSR3, PTCD2, PLOD2, RPL34, CDKN1B, C3, TNRC6A, VCAN, TNFRSF19, LMOD1, NT5E, TOMM70, CCT7

Column: 41467_2024_45902_MOESM10_ESM.xlsx-Tab3_GSEA_GMT_Gene_Set-Unnamed_173
Genes (140): OAS1, TOMM40, HNRNPUL2, CEP170B, DEFA5, PYCR3, CD99, TFEC, RHOC, PSMA2, ECT2, RUVBL2, HIVEP3, SLC20A1, RGL1, HEXB, PSAT1, LGALS8, RFX3, NKAIN1, MTHFD2, MANF, FGF13, SERP1, PLS3, SYT4, KMT2A, CDS2, RPL7, ERI1, S100A10, FUCA1, HSP90B1, LARP4, DUSP2, TOP2B, MRPL46, SLC35B1, NDST3, ZNF350, AGPAT1, TFDP2, STX2, CTPS1, TNKS, SRPK1, ADAMTS14, IFITM1, HDAC4, ANGPTL2, EIF6, YWHAZ, ELMO1, NPC1, SYNPO, CDK1, CREBBP, EBI3, IFIT1, HNRNPD, DCLRE1B, PIGZ, INHBB, PDK1, LRP11, CTSZ, DKK3, SVEP1, HSPH1, ARFGEF1, NDUFS4, GRB2, CDKN2D, SERTM1, NKIRAS2, SHMT2, SLC6A9, BAG1, HMGN2, SYNJ1, CD74, CDCA7L, SRP54, VSNL1, NEBL, USP18, IL12B, NFATC4, OAT, ASS1, SH2B3, ADM, RASSF4, ANGEL2, SLC30A3, LACTB, INSIG2, ZNF91, TCIRG1, C6orf15, KDM4A, CCT8, MYH9, ARL17A, IGFBP6, ESM1, ECM2, NTN4, DSE, ZNF142, TMEM127, TMBIM4, KLF1, TMEM109, SERGEF, RASSF1, GPR75, CCDC86, PLPP3, SIGIRR, PIK3C2G, CALR3, PROZ, ETS1, ERGIC1, TRIB2, FEV, JUND, CHST3, PSMA5, DYNC1LI2, DLGAP1, MFGE8, CYTH2, MX1, FGF4, COL24A1, POU4F1, IRS2, LALBA

Column: 41467_2024_45902_MOESM10_ESM.xlsx-Tab3_GSEA_GMT_Gene_Set-Unnamed_174
Genes (140): PDLIM7, ERP29, MYH4, CTPS1, ISCU, POU2F1, RASSF9, ERO1A, PEBP1, TOP3A, PDS5A, HLA-DOA, MBNL2, SEC61B, TRIP13, PCDH17, MAPK8IP3, SRSF10, IRX3, DUSP1, MYOZ2, PPP2R3C, TUBA4A, WDR11, WEE1, SNAP23, MAD2L1, CAMSAP1, HSCB, HAPLN2, PLXDC2, ZDHHC21, HLA-DQB1, DLL3, ATP13A3, RTL5, PPP2R2B, PHF2, ULBP2, NOAZFP, TRIM35, DACT3, UGT8, EXT1, PPP1R3B, FGF6, NR3C1, CHST15, CTTN, PDK2, TFPI, FN3K, EZR, MGST1, MTG2, TANC2, SNAI3, PRR5, PRP4K, ODF2L, GRM7, PXDN, SMAD4, CHAF1A, PLVAP, USP2, CRLF1, CLCN4, NANOS1, TGFBI, DLG5, HLA-E, TMEM108, FOS, ADPRM, IL6ST, PRC1, DBF4B, OC90, BHLHE40, VWA8, CHEK2, TRIP10, POLR1G, CDKN1C, CPLX1, PCMT1, PPP2CB, SLC38A5, IFNG, TMEM100, KDM3B, MAGEA3, PSMD1, TM4SF4, KLHL28, PKD2, PSD, TNKS2, RXRA, LOX, MCFD2, NLN, PLPP1, POPDC1, POU4F1, MGMT, NFKB1, INTS15, MTHFD2, TLE4, SDAD1, HBA1, MCUR1, MCL1, MIS18A, OSGIN1, CRYBG2, DDIT3, ELAC2, PSMD14, OR10H3, CALCR, SLC7A10, DEFA6, RPL7A, MCM4, PLSCR4, LETM2, HOXA10, CDH2, TSR1, THG1L, ABLIM1, BCAS4, ZNF121, SRP68, TTC23L, S100A4, CFD

Column: 41467_2024_45902_MOESM10_ESM.xlsx-Tab3_GSEA_GMT_Gene_Set-Unnamed_175
Genes (137): GRHPR, DNAJB6, FLI1, BMP2K, AKR7A2, MMAB, CALB2, PPP1R7, POLR2H, KAT7, PPIP5K1, GTPBP2, FAN1, UBALD1, GPC5, GJB1, KAT6A, FOSL2, SLC16A6, ITGA2, TMEM233, STAT5A, TRIP6, HMCN1, PIGQ, PSMD11, TGFBR3, CD40LG, CUTC, DEFB103B, TRIM58, OASL, ABCG2, RPL22L1, LMNB2, GPR107, TBCD, MED30, TRIM7, POLR2F, STAT5B, SLC15A4, CACNA2D4, BMP2, SRP72, GSR, RPL8, H2AJ, AREG, NRP1, MED14, OIP5, ELOVL1, TMTC4, MAPKAPK2, TYMS, HMX3, POFUT2, PRDX4, ELL, TRAF4, DPH5, LIMCH1, S100A8, NFKB2, ATXN1, FAS, LMNB1, RTL10, SLC43A1, PTGIS, ADAM17, DGCR8, ARFGEF2, TFAP4, PSMC4, NFIB, BCL6, MCRIP2, NR0B1, MRPS27, MTRR, TUBB3, SNRPD1, CXCL3, SLC7A7, OTOG, TXNDC15, DMXL2, CDC123, TP53BP1, TSPAN12, COPS8, RGL4, PDK3, MTMR6, SNN, HLA-DRB1, SF3A1, CPA1, DHX15, APP, OTUD6B, RAET1L, COQ8B, CEBPG, GLRX3, PDLIM1, GLS, MIF, NPC1, NMNAT1, NR6A1, CHLSN, KCNA1, OSBPL7, GUCY1B1, TNRC6B, KCTD13, CRACD, IL18BP, F2RL1, ABCE1, OAS3, CHEK2, TG, RB1CC1, SPDL1, MFSD2A, HMBS, LPAR6, BTBD7, CARD14, ITGA4, ALKBH8, FIGLA, RHOG

Column: 41467_2024_45902_MOESM10_ESM.xlsx-Tab3_GSEA_GMT_Gene_Set-Unnamed_176
Genes (143): KCTD1, PREP, PDK4, CIDEA, FLG2, OVOL2, PERP, MTSS1, EGFLAM, MARCHF6, REEP3, MSLN, RIC3, LIMCH1, FSCN1, MAGEB1, RPL9, LSM2, SYNPO, MAPKAPK2, PCDHB10, CDHR2, PCCA, OLFML3, FASN, RBPMS, NR2F2, CADM4, PITPNB, MIB2, DLGAP5, ST3GAL6, ACTC1, NXT1, AVL9, ACAD8, CBS, ITIH2, C9orf78, SRPRA, UBE2D3, OR7C2, RFT1, PPP4R3B, ABCA1, SMCO1, TMEM129, TMEM17, NGF, ENC1, C8orf34, LIF, ITGA11, EXOSC2, DEFB104A, KBTBD2, TUBB4A, SCHIP1, MCM4, SLC9A5, KBTBD11, AKR1C1, METTL21A, EPRS1, EGFR, CCK, ARHGEF6, ABI1, NPTX1, HNRNPUL1, TRPS1, IL6R, DNAJC12, ATP5F1B, SNX17, LIG1, CRACDL, BRD4, S100A13, PCK1, NQO2, SF3A2, ERI2, HMOX1, HS6ST1, SCAMP5, TRIM27, RAP2B, CFAP276, WDR87, SETBP1, PHF5A, OTUB2, EWSR1, SMPD1, F2R, NDUFAF4, ZSWIM8, ZNF248, ZNRD2, POPDC3, SLC35H1, CASP8AP2, PODXL, P2RY2, PGR, ST3GAL4, TRIM69, SMC2, PSMG3, ROBO4, CCL18, DARS2, IL15, TRABD, SPOUT1, DNAJC18, CDC16, MAPRE3, PTPN13, HLA-DRB5, ABLIM1, F2RL2, TRIM59, RAB9A, ZNF385B, MTRF1L, SLC25A12, PSMD12, TOX, LRP10, ITGA6, TMEM158, PLAGL1, TPBG, EFHC1, DAAM1, CWF19L1, VPS13C, TNFSF13B, SNRPN, NKG7, NUP50

Column: 41467_2024_45902_MOESM10_ESM.xlsx-Tab3_GSEA_GMT_Gene_Set-Unnamed_177
Genes (140): HSD17B2, C1R, TSHZ3, GRPEL2, PADI6, NOXO1, AGPAT4, TMEM260, SOX21, AIF1, TSKU, BBLN, GAS1, ACYP1, AHNAK2, RILPL1, CHPT1, FASTKD4, SMC4, TEDC1, TUBG1, PRMT2, KAT6A, SCML1, ZNF143, FARSB, SSR1, ST3GAL5, COA5, DSTYK, NQO1, BAIAP2, ADCY2, CPEB1, SOCS2, TM6SF1, MARS2, JCAD, SF3B1, BRD7, TMPO, POLD1, REEP5, USP5, CDC20, MAP4K1, TMEM40, QKI, KCTD2, CCNB1, KMT5A, SMARCC1, IGSF3, EFNA1, ANTXR2, FKBP11, TPRKB, INHBA, ZMIZ1, PALM, ARNT, NLK, RFLNA, TSPAN9, POMT2, SYNC, NDUFC2, H2AC1, GCNT3, POP5, S100A4, ADAMDEC1, EPRS1, ACVR2B, MARVELD2, SMIM14, WARS1, KIFC1, CLCA2, DDX42, RCAN1, ACSM3, MINPP1, NFKBIZ, TGFBI, ITPR1, ERCC2, CD96, PDPK1, TMEM171, HES4, INHA, HES1, OCEL1, PLA2G2A, SUCLA2, SNCAIP, ROCK1, DOK7, PTGDS, PSMD13, NTAN1, PALM2AKAP2, HSPB7, IRX4, LYAR, SCO2, LILRA5, FDPS, ARHGEF16, OLIG2, ATP8B1, TNFRSF21, RPL36A, RPS5, C18orf32, RPLP0, MCM7, TARDBP, CSNK1E, SOX15, FBXO11, KCNQ2, ARHGAP18, MTMR1, HMOX1, PHKA1, LHFPL2, LPAR1, RSAD2, HYDIN, ARK2N, DEFB106A, FNDC7, DYNLT1, FHL1, SMARCD1, LRRC17, UBASH3B, WIZ

Column: 41467_2024_45902_MOESM10_ESM.xlsx-Tab3_GSEA_GMT_Gene_Set-Unnamed_178
Genes (142): GCHFR, GALK2, MON1B, RFC3, CGRRF1, DTNB, HNMT, SPATA24, TNFRSF10C, MMP1, TAGLN3, VWA8, NR4A1, KIAA1671, HIC2, PTPRN, DICER1, ERCC3, PAGE4, FNDC9, CXCL13, SAMHD1, MYEF2, ADRA2C, PCMTD2, YARS1, PHKA1, ZNF324, LY9, PRKCB, HSPA5, MYBBP1A, TNFSF13, CAVIN1, WDR6, PCDH1, GNA13, JMJD7-PLA2G4B, SLC35F3, G3BP1, THRB, PPP1R15A, SF3A1, SYT1, ARL16, MBD1, CRIP2, NCS1, CCNB2, ABHD2, CDKN1A, PRPF18, RPS13, CCT7, MAFF, HSPA6, ATPAF2, SHMT1, NQO2, LRRFIP1, KLF6, UCP1, RRAGD, HP1BP3, FBP2, PLEKHB2, STEAP3, FLNA, TUBGCP6, BCL6, ALPK2, GPR37, DIO2, TBC1D2B, CA7, FOLR1, CYP11A1, KDELR3, E2F8, CEP192, FAM151A, CEP350, NIBAN2, PPIL2, C9orf78, SF3B2, MRPS22, USP51, SLC25A26, PBLD, TRIM46, MKKS, TSPAN9, DUOXA1, HKDC1, SRD5A1, GAS1, TBL3, MCM6, GDF15, ETV6, CDC23, HSPB2, MMD, CSRP2, JARID2, DPAGT1, B3GNT7, ADAMTS14, ENPP2, MXRA7, ST6GALNAC1, STAT5B, GMNN, SSR2, CCDC28A, RIMKLA, FZD4, PRUNE2, MCEE, DEFB107A, DNAJC15, TTF2, LPP, SOCS5, CALCA, SLC25A36, SWAP70, ITGA2, SH3BGR, RCBTB2, SLC12A2, TNFRSF19, SVIL, DEAF1, KANK2, PHKG2, CDC42EP4, MARVELD2, FCAR, HK2, KLHDC3

Column: 41467_2024_45902_MOESM10_ESM.xlsx-Tab3_GSEA_GMT_Gene_Set-Unnamed_179
Genes (138): CAND2, ADAMTS19, CDC26, PPRC1, PPP1R8, METTL9, NRAS, NOTCH1, KYNU, IRF2BPL, SPRYD4, HSPD1, PSMA1, VEGFD, MEIS2, ELOVL5, DEPDC1, TSSC4, HIGD1B, NDST2, SMTNL1, AKIRIN2, SPOCK1, POR, TNNT2, TNFRSF25, ARID4B, PIGM, AGFG2, TUBG1, CTH, KCNJ8, MED4, PRKAA2, MT1E, ACTG1, FADS2, COL16A1, HYAL3, HNMT, HES1, SBF2, PDGFA, CRTAP, FGF8, NALF1, NME4, SLC16A14, MET, RAB21, SEMA4D, HDGF, BUB1, ABCC11, CDK1, UBN1, HSPB8, ANKH, CCNC, TOR3A, LDLR, TRIB3, DZIP1, SEMA3A, NACA, COG2, UBAP2L, IRS2, TERF2IP, CSRNP2, CA5A, LAMC2, TNFRSF19, MLNR, TOP2A, KAZN, LHX6, QPCT, TSPAN8, DDX23, ARID1A, GMPS, TMEM45A, RNASE4, NPC1, UQCRB, PRPS1, ACAP1, ELN, ANXA3, DPH3, SLC12A8, LOXL2, NOTCH2, SOX12, PRSS2, NR0B1, ARPC3, LSG1, PTGER2, NUFIP1, RBFOX2, PHKA2, BARD1, RPS15, UBL7, CYP3A4, MYLIP, JUNB, TEAD2, SF3B3, MBD5, KRT81, JMY, PPARG, LPXN, EIF5A2, KCNAB1, PCOLCE2, SSR3, ERH, SLURP1, MAP7, DEFB118, SPG7, ATAD2, ADAMTS14, FOXB1, CEP295, EIF2S3, WLS, DUSP15, TRIM23, LRRN3, GLRX2, REPS2, TAF2, CDC42EP4

Column: 41467_2024_45902_MOESM10_ESM.xlsx-Tab3_GSEA_GMT_Gene_Set-Unnamed_180
Genes (139): LMNB1, CD9, CPM, PLK1, GRM4, DUSP22, COCH, CDC27, PDE6A, CTIF, GFUS, ZNF555, PDGFB, NTF3, TES, GSTA3, NR2F1, SRXN1, B4GALT6, YWHAH, AP1S2, DGKI, CTDSPL2, SSR4, LTBP3, HTR1B, EXOSC2, TK1, NEDD4L, SEMA3B, PBX4, IL11, CCND2, RPS6, TRIM37, NUPR1, NEURL2, ALDH1A3, PI3, SCD, TAP2, FNDC5, PITRM1, TFPI2, CAT, NPHP1, CDC37, RAB36, KIF2A, SENP6, LSM11, ATP6V0E1, PRPS1, MAGED1, RGS9BP, CENPI, PPP5C, P2RY10, UBN2, TNPO2, POLR1G, SUB1, VPS72, HSD17B12, AMPD1, MTHFD1L, MTOR, PTPRB, KCNN3, DCLRE1B, SCN4A, KIF11, DAPK3, TOMM70, SSPN, PDE9A, ACVR1B, SHCBP1, CADM1, NACA, RGS2, NUCLEOLIN, USP24, MTHFD2L, GRK6, SRP72, ACP5, NPEPPS, JPH2, LACC1, RNF39, ZNF324, ANKRD26, DEFB123, CTNND1, SF3B4, DYNLT3, LAMC2, CYB5R2, SAMD4A, CNKSR3, SLC4A7, PLIN1, PARP12, MXD3, PLXNB3, DIAPH3, FAM167A, RHOU, FHL1, WNT2, PPM1H, IL7R, TRIOBP, PDE4A, SPTLC2, PSMD6, RAB40B, NCOA2, MACROH2A1, MDM2, RPS17, GEMIN4, C1D, HTRA1, ABHD5, CFAP96, IPO5, PHKG2, SLC2A3, RNF141, JMJD1C, FOXB2, CA12, CACNB3, TSC2, SPTLC1, HVCN1, WRAP53

Column: 41467_2024_45902_MOESM10_ESM.xlsx-Tab3_GSEA_GMT_Gene_Set-Unnamed_181
Genes (139): PHYH, NTRK1, EXOSC3, CCNE2, CDC37, STAT3, DCLK1, BMP2, TIMP1, LRRFIP2, MET, CTCF, PLSCR3, IGFBP7, PRDM12, USP34, HBEGF, ABLIM1, NID2, CFB, PPIL1, SPCS3, OIP5, GPR155, RBMS1, TOR1AIP1, FOXD4L4, PTBP1, FGF16, RASSF1, SMAD3, SERPINA7, RHOB, ACSL1, ST6GAL1, ICAM1, CACTIN, EDNRB, PLEKHG2, CTSC, TWF1, OXTR, SUN1, ENO2, ELOB, TUBA4A, LSM3, SFTPA1, NR4A1, HDAC5, AIRE, CEBPD, PTTG2, SLC38A9, CRYAB, CCNQ, FAM180A, ANGEL2, PDGFRB, CDH13, AKT3, NUP153, TGFB1, TOMM5, OSTM1, MSH4, OTUB2, RPS18, CDH4, PFN2, B4GALT5, CACNA1H, FAM110B, SPAG6, PGBD5, SPRED2, PRDX1, NADSYN1, H1-10, SYTL1, MKNK1, USP7, ACER3, HMCN1, ITCH, JPH3, TLCD4, PLXND1, UBR5, SF3B5, ADIPOR2, SNRPB2, KANK1, UFM1, PLS3, AGRN, CSKMT, ZNF273, PIM1, PDLIM4, MED24, TSHZ1, LBP, LAMC2, MAGED1, BBS2, DPH5, RNF216, RHOA, WNT11, PCSK6, COQ10B, CFDP1, RNF32, HMMR, MUSTN1, SSX1, GCDH, KIF7, AP2A2, RBM4, ARID5A, DAZAP1, FXYD5, MYD88, CFAP69, RPS15, CEP41, LYSMD2, BTBD10, DEFB126, CDC50B, TPBG, STIL, SLC10A3, SPAG1, NTF4, MYT1L, CBS

Column: 41467_2024_45902_MOESM10_ESM.xlsx-Tab3_GSEA_GMT_Gene_Set-Unnamed_182
Genes (138): ZNG1A, TENM1, CBFB, IL23A, PLPP4, PLEKHA2, TPP1, DEFB127, PUDP, FAM110C, LYPD1, INPP5E, TAF5, MAGED4, UBE2D3, EIF4H, HELZ, GLYR1, COQ8B, LINGO1, MAP3K20, MRPL23, EFR3B, USE1, CHM, SFPQ, ANXA10, TYK2, TCF7L2, KDM5B, C1RL, ALDH6A1, VAPA, NUFIP1, CYP2R1, CDC40, DNAJA1, SPTLC1, CDK17, SCG2, CRNKL1, PSMC3IP, EGR4, SEPTIN8, BPGM, ZNF177, RHOBTB1, PSMC4, DPY19L1, CADM4, PUS3, TTC38, TENM2, DIPK1A, STXBP2, DUSP7, ICAM2, WAC, ZFHX4, INSYN2B, CXCL12, NRG1, HBG1, MX1, TPRN, ADAMTS15, XTBD1, LGALS3, ANAPC5, RSBN1, VCAN, PPP1R13B, MIOS, FBXW11, OR1E1, NAMPT, MAPK13, MAGI2, SAMD5, XPNPEP1, CHUK, PPP1R9A, TUBB6, ANKZF1, RHBDD3, PRMT2, EIF2S2, HOXB7, TEAD4, ART3, PIM2, TIPARP, BFAR, PKD2L1, CDC20, TRIM64, CSDC2, PIGS, SOX3, GPX2, KCTD2, FAM131B, CCN4, DBI, RPS2, NSRP1, ECI1, FOXE3, PALMD, USP46, UCP1, PI4K2B, TCF7L1, INA, EXTL3, NTRK1, GMPPA, SAP18, CCNF, NKX2-1, CYP1A1, FDPS, EXOSC4, PIPOX, CBR3, ZSCAN31, SLC6A3, KLHL12, UBTF, MPC1, ITGB3, GALC, STMN4, CDCA8, RICTOR, KPNA1, TELO2, CLTB

Column: 41467_2024_45902_MOESM10_ESM.xlsx-Tab3_GSEA_GMT_Gene_Set-Unnamed_183
Genes (135): SCRIB, CETN3, DUSP6, FGFR4, TTYH2, CCNJ, PLOD1, FEN1, KPNA3, HSPA8, RPS24, ACTRT3, CDH4, BCL2L11, SMAD3, CAMK2B, API5, H4C5, DPYSL2, BTN3A3, GAL, POU2AF1, VEZT, SAP30, CYP4F12, ENG, GPI, FAM219B, CDC42, CTTN, RUNDC1, NCF2, SNX7, BBS5, ZNF25, ATP5MC1, MUC16, ID2, PINK1, CXCL2, NUPR1, PGLYRP2, CHST8, RIT1, DNA2, ZWINT, TMCC3, TBC1D2, LGALS3BP, MAN1C1, EZR, RBMX, RHOC, MAP1LC3B, CAMLG, MFAP4, IFIT3, MACF1, SCOC, CACNG3, TMEM14A, FDFT1, ZFP36L2, NTRK2, DENND5B, FGGY, EGLN3, SHOC2, MAOA, RAB27A, CNGA1, NUP98, ICAM2, ARLN, MECOM, FOXN1, CDKAL1, ZMYM1, COL1A1, FAM20C, TOR1AIP1, MYF6, CALML4, EXOSC6, PKP2, PRR7, RASA4, WDR47, CDC25A, SLC24A3, FBXL8, CCDC9B, CXCL6, SLC2A3, SOX6, TIMP3, DEFB129, DCAF13, IDE, VEPH1, KMT2A, MRPL3, KRT17, ADAMTS7, PSMD6, LRAT, ENO4, BCLAF1, COPS4, IGHMBP2, NCAPH, LIPC, ABAT, UNC13B, CDC20, CFAP44, TEF, SPANXC, SUN1, MALSU1, PLA1A, ZNG1F, HOXB2, BIRC3, IGSF23, PC, IL6, KDM7A, KRT85, POGLUT1, XRCC6, USP1, CIRSR, AKAP12, PCDHB10

Column: 41467_2024_45902_MOESM10_ESM.xlsx-Tab3_GSEA_GMT_Gene_Set-Unnamed_184
Genes (138): LEF1, GPR146, WARS2, PAK1, TRIM36, NEK7, MAP1LC3B, VRK3, KIAA1549, SLC7A1, TSPAN3, DHRS7C, NFKB1, TCEA3, STOX1, DDX3Y, TESK2, TUBB2B, DGAT2L6, SLC6A6, BLOC1S6, EDAR, IL4R, KDM5B, SLCO4A1, RBM17, ZNF521, SELENON, TBXT, SURF4, CD5, MRS2, CABLES1, PLEKHA7, G3BP1, FOXR1, MMP1, CFI, PLAT, OSCP1, MR1, HEYL, SHOX2, ELANE, ELOVL4, MCM3, RIOK3, SOHLH2, ABCC5, RIPOR2, TM7SF3, FABP7, KLHL21, PLAC8, APBB2, LGALS9B, DCBLD2, DPYSL5, FGFR2, AFG3L2, REL, FBN2, GFPT2, RBM5, JAK1, CAP1, STK24, LURAP1L, RTP4, ECHS1, LIPE, TMEM45B, WDR77, UNG, TRIM21, GPSM2, RPL24, PLK1, CCN4, UMPS, STRN4, IFT54, C11orf58, ATF7IP, CCDC40, CDC45, KIDINS220, PNN, EGR1, POLR3K, MEPCE, IRF8, IRAK1, USP3, TMEM255A, HIPK2, CRISPLD1, EXOSC7, LY96, EGR3, EPHB3, ZIC1, NSUN2, RNF19B, ISL1, APAF1, DKK2, PCDH20, TAP1, ZSCAN1, DCTN4, SMC3, IL1A, PRSS27, MAN2A1, PIGL, RPS25, EPHX2, SYNPO, MYF5, RRAD, PKN2, PDAP1, XRCC4, RRAGD, RBCK1, FAM43B, RAB17, MAN1A2, SLC38A1, COL4A6, TMEM171, CCT2, BAZ1A, DYNC1H1, HPF1, CMKLR2, TUFM

Column: 41467_2024_45902_MOESM10_ESM.xlsx-Tab3_GSEA_GMT_Gene_Set-Unnamed_185
Genes (133): AGBL2, BLMH, PABPC4, CDC42EP1, MMP3, MDP1, FSCN1, KCNN4, TWF1, RPS3, CDC42SE1, IL7, ZBTB16, STARD4, CCN5, PLK3, ELMOD1, KIF2C, TES, ORC6, BIK, CCNF, PRSS12, ZNF16, BMERB1, R3HCC1L, SCD5, HUS1, PDHB, LIMD1, RRP9, CXCL1, BUB1, SRSF5, PIK3CD, GSDME, WDR18, RBM23, TLE3, SNRNP200, NINJ2, CAPZB, SLC32A1, APC2, MCM7, ZNF532, MSL1, TIAL1, HSD17B10, TNFAIP3, TAF5, HIC2, USP54, PLD1, RRN3, MAST4, ZC3H12C, DGKK, TET1, XXYLT1, FRG2, SEMA7A, EIF4EBP2, C1orf53, RNF13, DPCD, VPS13C, MYO5A, PDE4D, GPC6, ST3GAL5, ACTC1, RAB43, PSMB3, TMEM47, TUBA1A, SURF2, CDC5L, CFB, GADD45B, MAN2B2, KIAA1958, RIPOR3, NGFR, NAV2, ELF3, SCG2, NTM, PIK3C2A, RFC3, IL1B, LENG8, GSK3B, KIF5B, DCTPP1, P2RX3, DUSP18, CAP1, PLAU, EXOSC8, NCAPH2, PLXNA4, NCAM1, PIGB, HDAC5, MIER3, ITGB8, MSC, PIP4K2A, MAP3K1, CCNE2, PAK2, ID4, LMAN1, GADD45A, TMT1A, PLEKHA4, PPL, PEBP1, AQR, FAM43A, ARL4C, DOCK4, SGK1, MRPS15, HTRA2, MAPK6, MSMB, LGALS9C, TLK1, ATF2, SOX7, GPAA1

Column: 41467_2024_45902_MOESM10_ESM.xlsx-Tab3_GSEA_GMT_Gene_Set-Unnamed_186
Genes (132): CUL4B, RPS6, S100A1, TIMM10, CALB2, NKIRAS1, HSPD1, SST, EFCAB10, LARP7, FSCB, DDX10, MTDH, NR3C2, MAOB, MRPL28, PLXDC1, RHOT1, CPM, SEC24C, EPB41L4A, CCND3, ISYNA1, SEMA6A, CDC6, WDR5, MED30, PDGFA, HNRNPH2, VKORC1L1, FOXG1, RPS3A, KLF15, NKAIN1, TFAM, RNF44, MARCHF3, CCDC80, PROS1, C1QL1, GNG11, CARS1, LDHC, CAPG, RPE, CES1, CALD1, GSDME, RAB8A, TSEN2, RIBC2, BUB1, IL23A, PLK4, CDC45, MYH7, CBX4, MAP7D1, FANCF, MAPRE2, RAB3C, CYP21A2, DMD, BTD, KCNQ1, PTPN14, PABPC1L2A, ZBTB46, SGK3, LIPA, LIMD1, PABPN1, PKP1, LRATD1, ZYX, IGSF3, EN2, IFNA1, ZDHHC2, YIF1A, TXNRD3, CIAO2B, DYNC2H1, SLC9A1, NOP56, IFFO2, FGFR3, TET2, SAT1, CHD4, SMTN, RFTN1, RPL27A, METTL9, IFI44, VWA1, UGP2, APP, PPP1R13B, IFIH1, DYTN, CDK6, CASP7, SERPINI1, MAP1LC3A, TSC22D2, COL9A3, KCNK5, TERF2IP, TUT1, PSMG1, SIGLEC5, COMMD10, PRDM6, PTPRD, SNRNP27, CDC20, ITPKB, GOLM1, CTR9, RBBP7, GNGT2, EFHC1, SAP30, ARHGEF7, FRMD6, PIERCE1, CSTB, HGD, JPH3, ADGRL4, PRDM1

Column: 41467_2024_45902_MOESM10_ESM.xlsx-Tab3_GSEA_GMT_Gene_Set-Unnamed_187
Genes (136): RPS4X, CXCL5, AGMAT, CDC25A, DDX56, PARP2, PKP1, SACK1A, POMT2, PMEL, PRDX3, SKIL, H2AC8, ZNF395, CD28, RPS21, MAP2, ENTHD1, ENDOG, PLK2, THEM6, CDC7, FUT5, MRPL13, NXPE3, ARPC5L, RPL37A, MFSD2A, EFNB1, FBLN2, PCK2, VEZT, LMO7, FN3K, RIN1, ERRFI1, APLNR, AHCYL2, RCC1, RPA2, B4GALT4, SNRPD1, IGFBP3, CAP2, DDX18, TFDP1, SMC5, DMP1, USP30, TSPAN10, CD81, AXL, SLC7A11, TSPYL2, LIN7C, HRC, AKAP12, SESN3, IL32, SETX, KNL1, TIMM9, DOCK9, ZBTB33, FADS1, CD46, IL15RA, WIZ, SLC27A2, MAPK8IP1, USP6NL, RARRES1, HS6ST2, RNF217, PRR5L, IL2RG, CRYBB1, TUFT1, LPIN1, ERCC6, KLF3, NLRP10, SERPINB8, HES6, ARNT2, LRPAP1, SIPA1, DCAF1, CYB561, ZC3HAV1L, BTRC, PTCD2, LAMC2, SRSF3, ZNF260, MTA1, MYL11, LOX, RBFOX2, IFITM1, EDEM1, DDHD2, ALOX12, ELF1, UBE2O, MEST, ADCY8, CRYBG2, ANXA5, ITGA2, DYSF, HYLS1, TYMS, MARCHF6, NHERF1, DYNLL2, SGCB, MTMR4, ZFAND1, PDGFB, MRS2, TNFSF15, COBL, CD96, HIGD1A, MKI67, ERO1B, PDS5B, FARS2, MEIS1, SERPINB4, FGA, PRKACB, EPS8L3, KANK3, KLK4

Column: 41467_2024_45902_MOESM10_ESM.xlsx-Tab3_GSEA_GMT_Gene_Set-Unnamed_188
Genes (136): HAS2, RELN, COQ2, WBP2, TNFSF15, SLC39A14, NGB, SLC3A2, ASS1, RRP1B, GATA2, CALU, IGDCC4, ITGA7, GBP2, ATP5ME, NCOA3, ZCCHC14, MGST3, AKR1C2, MAP2K5, SNRPD2, PCSK1, FAIM2, EXO1, IFIT1, DEPDC1, SLC17A7, PNLIP, SETBP1, METTL15, MC4R, IL32, SH3BGR, TJP2, TACR2, MAP3K1, SPDEF, CARD8, CBLL1, MAD2L1, SCRN1, BUB1B, CDC25A, HLF, ATP7B, MDC1, STMN2, SERPINE1, GPI, MYO1E, KIAA1191, IRS1, NDST2, DCPS, HNRNPH1, AP1M1, BOP1, DIPK1A, ZNF503, RTN2, PLSCR4, RAB40B, MLH1, CCDC3, EPHA5, PSMC4, MSH6, ALDOC, DDX20, FBN1, PBX2, FABP5, CTSB, ZXDC, TES, KLF2, RELL2, GRM5, MLEC, DMRT1, MXRA5, NOP56, ABAT, EBI3, PGLS, SOCS1, UBE2E3, PWP1, STK26, LAPTM5, ELOB, WSCD1, TNIP2, NCLN, ZC3HAV1, ITGB4, FUT9, TCF12, FAN1, SOX4, COX4I1, RPS6KA2, XPO1, BST2, ZFP37, RARRES2, GOLGA3, MICAL2, ILF2, RPS5, FARSA, TRIM2, RGS4, KLF9, HNRNPU, LRCH1, ASB2, TIMP3, PRKACG, TGM1, DPYSL3, UPK1A, TLE3, HMX3, CRYAB, MTPAP, PRSS2, SH2D1A, PDGFRA, PWWP3B, CDC25C, CTSS, CCDC90B, NT5DC3, CDC73

Column: 41467_2024_45902_MOESM10_ESM.xlsx-Tab3_GSEA_GMT_Gene_Set-Unnamed_189
Genes (138): POLR3H, CPEB2, ISG20L2, TGM2, EPM2A, MEF2A, ZFYVE1, MXD3, CYP51A1, PTN, RAB8A, MCM3, DMRT2, BIN1, PDE1A, SOD3, FOXC2, SYNE3, TOP1, MEX3B, DDX21, KREMEN2, RPS8, PDCD1LG2, PRKAG1, SAMD1, G6PC1, MEOX1, DMRTB1, UPF1, SRSF2, DUSP6, GID4, KIT, CAMLG, LIPE, DDIT4, TOR4A, INKA2, CCNA2, FARSB, S100A4, SLC66A2, DCX, RHBDL1, CDC42SE2, ZNF175, CD9, MAFF, SFN, TEP1, RYBP, HR, LRCH2, PIF1, SLC25A34, CXCL8, POF1B, HTRA2, P3H2, AGGF1, RPS16, LMO2, PDGFRB, GAB3, HINT1, MBTD1, KRT80, APOBEC3B, FIBCD1, SRCAP, SLIRP, XRCC1, MYNN, DORIP1, CNNM3, RPP38, ARHGAP26, NDUFB5, CBL, HLA-DRB4, XRCC4, CD244, KIF5A, ZCCHC3, C3, CDC25A, VDAC3, KNG1, MYOM1, ZNF423, EPHB2, PALS1, IPCEF1, USP4, EIF2S2, GALNT17, ASB7, BCL3, UNC13C, BMP10, IFI44, CBLN1, ZNF521, GUCY1A2, DYRK2, RHOBTB1, ZBTB18, RRAGD, MACROH2A2, SEC24D, ECT2, WIPF1, SURF2, SCGB2A2, PRSS3, MATR3, SUSD4, CDCA5, MNMIP1, TLN2, PPID, LBR, OAS2, MARCKS, FOXJ1, ROGDI, AREL1, AP2M1, LDLRAD3, IGF1, SERPINH1, LCP1, TSHR, STXBP6, FBN2, SLC37A2, PSMB9

Column: 41467_2024_45902_MOESM10_ESM.xlsx-Tab3_GSEA_GMT_Gene_Set-Unnamed_190
Genes (135): PRKAR2B, ZNF260, H2AZ2, BCOR, ERBB3, RCBTB2, FOXO4, PANX1, FAIM2, PCSK6, CENPU, LPAR4, ATP5MC1, BCL9L, APOA1, SAP30L, RSRP1, NOL4, MRE11, CCSER2, DMRTC2, ADGRG6, TIA1, WNT6, UBQLN3, CD9, SHANK3, GABRA1, DDX25, NTM, CDC45, EPHX1, SRFBP1, QTGAL, CUL4B, POPDC3, NCS1, NAT9, IL6ST, SLC2A4RG, TBC1D10C, PSORS1C1, LGALSL, DENND2A, PCOLCE, MYOCD, CDIPT, AIMP2, GINS3, TPM2, MINAR1, XRN2, ESYT2, ZNG1B, TAP1, FCF1, KRT85, GADD45A, LALBA, TCAF1, BCL10, IGFBP2, UBE2D4, MYLIP, SKIL, IMPDH2, NAA16, RASA1, PRKAG3, ANKRD9, RHOB, ATN1, SPAG9, CCNI, H3-4, DST, POU1F1, GLS2, CEBPD, RABAC1, DRC5, AHNAK2, PDHA1, ADAR, FOXQ1, ZDHHC20, RIMBP3B, PPP1R8, CXCR4, BCKDHA, EXO5, CXCL8, PCGF3, BCL7A, RRBP1, TCEA3, LATS2, KIF5A, AUTS2, MEF2C, MET, RNF34, MYO15A, LPAR5, PRMT6, SDK2, CAPRIN1, GFPT2, COL6A3, FAU, LY6E, FOXD4L1, MT2A, HNRNPA3, PDE4D, BLTP1, NOTCH2, ICAM1, IER3, NNMT, NME1, DLX2, PSMB7, TNFRSF10D, PLA2G10, HS1BP3, ZFP36L2, FBLIM1, SPAG6, EDN1, LRCH3, OXTR, SLC12A4, MSN, SDCBP

Column: 41467_2024_45902_MOESM10_ESM.xlsx-Tab3_GSEA_GMT_Gene_Set-Unnamed_191
Genes (129): USP25, DUSP2, SF3B3, MSTN, LSG1, SATB2, ZNF76, SAT1, DEPDC1B, PTBP3, GYPC, ATP2A2, ACTN1, CDC5L, ECPAS, RNF208, CCND3, HCN4, RBM8A, NGFR, ELP6, TCF20, TRIM14, SIX5, UPRT, TFDP2, NDOR1, HLA-DQA2, SEC31B, NUP98, MUCL3, ADD3, SMAD7, TMED3, ATP13A3, SLC12A4, DLST, GABRA6, PRKCE, ALDH9A1, FNTA, ZMIZ1, LDHA, RBM28, IVD, MYEOV, ELK3, GSPT1, CXCL14, LRP10, SEMA3C, PDGFC, IGFBP5, DDX46, EFS, SIPA1L2, SYNGR1, CNOT6, CBFB, COL5A1, CPXCR1, IL12A, HEBP1, TOP3B, CLIP1, NOG, ZNF197, NEFL, LPAR5, ITGA2, ZGPAT, ARG2, PCBP2, TMEM200A, SYT12, WT1, CLIP4, GAS2L3, GLO1, CAMK2N1, EFCAB11, MTHFD1L, PTOV1, LRRFIP1, ZNF703, MEF2D, RFC1, RIPK1, CDK1, SLC5A5, YWHAZ, CHAC1, INPP4B, ZMYND8, U2AF2, KCNAB2, GAS1, FJX1, ENO2, ERMP1, EDN2, NAA15, SH3RF2, PTPRT, PGLYRP4, RAB11FIP1, SRSF1, LRPPRC, RCC1, DISP2, MRPL24, TK1, THOC6, SCYL2, RAB1A, MTAP, CDC45, KIR2DL5A, SLC25A4, CD109, PIH1D1, HIPK1, NIN, ADAM10, PLA2G12A, PTRH2, MREG, RARG, CNTN5

Column: 41467_2024_45902_MOESM10_ESM.xlsx-Tab3_GSEA_GMT_Gene_Set-Unnamed_192
Genes (133): MRPL9, STMN1, RTKN2, ATOH8, NTN4, ZDHHC9, FAS, VARS1, ZRANB1, C1D, RARRES1, GGA2, DSCC1, TFDP1, GALNTL5, GSDME, GYPA, SEC61A2, RETSAT, ASPHD2, EFHC1, FNTB, PIEZO1, VEGFC, PLA2G12B, SCRN1, ITGB1BP2, YIPF6, COMTD1, NCAM2, NEMF, CDKN2A, TMEM131, IGFBP3, IGSF3, BTBD7, ATP6V1D, RNH1, IKZF5, OBSCN, ZBTB21, CDK12, PPP2R2C, ZNF160, CDC6, PSPH, ITGAL, PCDHGA6, NFIA, RELN, BTBD6, FERMT3, SLC16A3, SLC1A1, GEMIN6, TAGLN3, PDLIM5, ZBTB7A, CTLA4, LPXN, DLD, MDH1, KRT5, PRKCG, MARCHF4, NOP16, EWSR1, KIRREL3, PGF, SLC52A3, CPSF4, PIN1, NUP88, FN1, RRAGA, GPC1, HNRNPA3, MICAL1, NIP7, PRKD1, FZD7, PDHX, CD207, SDCBP, RANBP3L, MRAP2, NEFM, ELMO1, ZNG1E, ESRRA, ITFG1, ARF3, KIR2DL4, PRTN3, CLCN7, MTHFD1, LSM7, PRMT2, FBXO25, NEK7, MTA2, PFKM, DEF8, PRR5L, ALDH1L2, IKZF1, ELAVL1, SH3BP5, SF1, ZNF556, SMC2, ACTC1, CNTLN, LRRFIP2, RIPOR2, PDE3B, EYA1, SRSF3, DPRX, GMPR, KRT3, XK, USP2, ENPP4, METRNL, KIR2DL2, SEPTIN10, MINDY1, CPA5, LRRC71, PDGFA, EDN1, RCOR1

Column: 41467_2024_45902_MOESM10_ESM.xlsx-Tab3_GSEA_GMT_Gene_Set-Unnamed_193
Genes (133): B2M, DRD3, FEZ2, VASH1, DEPDC1, DMPK, STATH, SLC25A27, BPTF, IL1R1, HJURP, GPALPP1, EIF1, SYCP2L, GABRA2, RPL13, ILF3, PAGR1, CCNK, TMEM141, CLEC11A, ECH1, SUCLG2, HYPK, CKS1B, ZEB1, NIPSNAP1, S100A11, BMP4, ASB12, INPP4B, WDR33, MRRF, NPDC1, COL21A1, NABP1, ZNF622, TCF12, LTV1, MLH3, PLA2G1B, PRSS23, CBX1, FOSB, FTSJ3, IGLL1, DDA1, CDC7, HEMK2, ZNF112, PCSK9, RPUSD2, SLC6A1, ARVCF, NHLH2, PNN, EXTL1, DENND5A, SPX, COL6A2, CDK7, ZNF704, PDK4, HMBS, POR, TGFBR2, ALDH3B1, THNSL2, SLC38A6, BDNF, ZNF253, TFF3, ATXN1, ASB8, DNAH8, HDLBP, NIPA1, GPC4, ANKRD10, XRN1, AK2, NR0B2, SLC75A1, MERTK, RCBTB1, C1GALT1C1, LMAN1, EREG, EDN1, CDH1, GALR1, TFPT, SEC62, EFR3B, FOXO1, ARL2BP, ILDR2, CLCN5, IKZF2, ARHGDIB, SOX3, PPP1R3B, SF3B3, QTRT1, MATK, PIK3C2A, LDLR, PRKCH, FZD1, C10orf71, GLS, IFTAP, SEPHS1, SDHA, EOGT, COA6, JUNB, FRMD3, SUN1, MTDH, ZMYM5, USP34, LRP11, IPO4, CENPM, SRSF7, BCAS4, KIF5B, IER3, KGD4, RHOT2, SUPT5H, ESYT2
